Paper: PMC7657998
Gene lists read by software from the paper's tables and supplementary files (Rummagene). Names were converted to human gene symbols, whatever the organism studied; row order is not kept.

Column: v1.xml-Table_3-Unnamed_0
Genes (5): BACH1, DYNC1LI1, SMURF1, PAPSS1, TRIP10

Column: v1.xml-Table_4-Unnamed_0
Genes (5): KDM3A, DCUN1D2, DYNC1LI1, SLC9D1, RAPGEF5
